Gene lists read by software from the paper's tables and supplementary files (Rummagene). Names were converted to human gene symbols, whatever the organism studied; row order is not kept.

Genes (7): ZEB1 PIK3CA GADD45B MECOM KRAS GADD45A EGR1
Column: 41420_2025_2618_MOESM1_ESM.docx-0-Gene_target

Genes (18): DSP ETV6 FLG PDK4 SLC25A6 IQGAP1 GUCY1A2 TXNIP TNFRSF21 SBNO2 SLC5A3 MUC16 TNFAIP3 NR3C1 PAX8 SMG1 TSC22D1 SLK
Column: 41420_2025_2618_MOESM1_ESM.docx-4-Upregulated_Genes_1

Genes (15): TRAP1 NME4 NOTCH3 RIPK4 ZRANB2 ATAD2 SUB1 ATPAF1 HSPA2 TMPO MECOM CUL3 MEST KPNA2 RPS15A
Column: 41420_2025_2618_MOESM1_ESM.docx-5-Downregulated_Genes_1

Paper: PMC12264112
